Paper: PMC11368987
Gene lists read by software from the paper's tables and supplementary files (Rummagene). Names were converted to human gene symbols, whatever the organism studied; row order is not kept.

Column: 40618_2024_2323_MOESM1_ESM.docx-0-ProcartaPlex_Mix_Match_Human_16-plex_Mapgix_1
Genes (9): C3, CCL2, IL10, IL18, IL2, IL6, MIF, RBP4, SERPINE1

Column: 40618_2024_2323_MOESM1_ESM.docx-1-Secreted_factor
Genes (10): C3, CCL2, CXCL8, IL17A, IL18, IL2, IL6, MIF, RBP4, SERPINE1
